Paper: PMC8718605
Source: Rummagene, which extracts columns of genes from supplementary tables. Genes are given as human symbols even where the study used another organism, and not in the table's order.

Column: fgene-12-750675.nxml--Target_molecule
Caption: Overcoming Resistance Mechanisms to Immunotherapy (**Table 6**)  Immunotherapy sensitization strategies in glioblastomaCD47CSF-1RCD73PGE2CCL2MIFIL-6GITR
Genes (7): MIF, TNFRSF18, CCL2, CD47, NT5E, IL6, CSF1R
